Gene lists read by software from the paper's tables and supplementary files (Rummagene). Names were converted to human gene symbols, whatever the organism studied; row order is not kept.

Genes (18): FAU HTR1E RPS13 RPS15 RPS16 RPS17 RPS18 RPS19 RPS20 RPS21 RPS23 RPS24 RPS25 RPS26 RPS27 RPS28 RPS29 RPS5
Column: 40258_2022_758_MOESM1_ESM.docx-0-S1
Caption: Supplementary file1 (DOCX 93 KB)

Paper: PMC9834378
